Gene lists read by software from the paper's tables and supplementary files (Rummagene). Names were converted to human gene symbols, whatever the organism studied; row order is not kept.

Genes (890): ICAM4, P2RX1, CCDC38, TMEM185B, TLR4, DNPH1, CBFB, HSPB8, ADM5, NYNRIN, ZNF418, DENND11, ARSD, CPLX1, CYB5A, ZNF441, ULBP2, NPL, TRPC5, SRRM5, SGPP2, DMRT3, IP6K3, TRMO, USP13, GABRB1, AGMAT, KLRF2, LGALS1, NOTCH3, TRIM61, TIMP3, ZNF256, TRMT2A, UNC13A, SLC10A6, PRELP, MGAM, MPP1, ODF2L, ASCL5, FABP12, ESS2, KCNS1, CHMP2B, TULP1, MLN, ZNF730, EPOP, NOTUM, ANGPT2, XKR8, SULT1E1, GIPR, OR5B2, KDELR3, IL4, PRSS8, ANGPTL5, TSKS, C10orf67, KRT3, TBX1, GALNT8, XYLT1, PPP4R4, MARVELD1, VWA7, HAP1, PRELID2, LRRTM2, DUSP6, LHFPL7, TAS2R9, SBSPON, GPR83, MT1E, ISX, CHRM4, RADX, ZNF417, CRIP3, PADI6, ANO5, AKR1B1, BTN3A3, ZYG11A, CA12, ZNF141, DLX1, ZNF214, GDF15, SAXO4, PDLIM4, LXN, TMEM238L, E2F6, TPM2, CA8, OR7C1, CACNG2, SCRT1, RSAD2, OR4F5, CD9, SLCO4C1, PSTPIP2, ITGA2, ACOT12, PTGER3, HOXB2, RAB39B, ACTL10, APCDD1L, NKG7, RGS17, HOXC10, PCDHB1, CFAP251, C8orf58, LCN2, THSD1, UPK3A, OR11H6, GSX2, PAIP2B, CD93, TNFSF9, DLEU7, CXCL2, CLEC6A, MFSD1, OR6C70, GYPB, MTNR1B, NUTM2A, KLHL31, NID2, GIMAP5, PRSS12, ZNF737, ALX1, LRFN3, EXOC6B, SLC26A1, KRTAP13-3, OSCP1, ERVMER34-1, ABHD14A, AHNAK, NECTIN1, RSRC1, PGA3, IQCJ, ZNF763, RAPH1, FGF7, SPTLC3, IDUA, RNF180, PROK1, KCNQ5, OR51T1, OTULINL, TGM6, NPR2, SAA2-SAA4, FBXL14, OPRD1, TMEM114, IL17C, TRAM1L1, ARL14, RFX2, ICOSLG, CFAP144, XKR6, MPZL2, AGT, BDKRB2, SIGLEC6, SSMEM1, CCDC85B, LRRC9, LGALSL, UNC93A, DISC1, LY75-CD302, ZIK1, RNF186, CYP7A1, ZNF549, GNG8, UBA7, AS3MT, LHCGR, TLL1, MGST2, ACTRT3, CDKL4, SEM1, CHRNA1, GPR39, PELI2, ATP6V0D2, STEAP4, CTTNBP2NL, HPGDS, RASSF9, MEGF11, C7orf57, AIM2, ZDHHC1, MAGEE1, INSR, MMP24, DRC1, SST, CCL2, CLSTN2, KRT10, CACNG8, FABP3, TMEFF2, CD209, FGL2, PCDH12, FOLR2, MSC, VENTX, LHFPL5, CLEC1A, VIT, GPR137B, ZBTB8A, QPCT, ARPIN-AP3S2, BLVRB, APBB1IP, HSD17B14, GRP, EHBP1L1, ZNF878, PCDHGC4, SLC15A2, MKX, FSTL1, CNTNAP3, RLN2, F11, XAGE1B, TMEM154, GJA9, ADAMTSL3, AP1S3, OR8D4, RBMS2, C8G, GMPR, IFNG, VPREB1, JAM2, S100Z, KCNMB1, NKX2-5, TMEM229A, GYPC, C1QL4, OAF, SRD5A2, EFCAB10, PLGLB2, PAX7, SNAP29, FOXE1, ART4, PPP1R14A, GLUD2, ST8SIA6, CFAP90, TRIM63, PNPO, TNFAIP6, STOML3, TMEM240, ANGPT4, TEKT1, GNMT, BCL3, WNT2, SLC23A1, ECM1, CSNK1A1L, DSC1, DEFB113, SLC17A8, VSIG10, ZDHHC21, SLC25A48, KRTAP10-12, TSHZ3, SH3PXD2B, EXOC3L4, UMOD, GAD2, INSYN2B, RLN1, IL1RAPL1, VPS37B, GRM3, AMDHD1, DOCK3, CARTPT, VWCE, CLMP, SPDYC, CD276, ICAM1, ATP8B1, A2M, HESX1, CAVIN4, CREG2, NFAM1, S1PR3, ZNF536, UTS2R, OTOS, ZCCHC18, COL4A2, CPLX4, CFAP73, LRTM2, TLCD3B, ARL6, CLDN3, ZNF362, OR4K14, SLC17A6, ZNF562, TUBB1, OR4F16, OCSTAMP, GPR32, DAPL1, NEO1, NDP, CD300LG, FSD2, AQP10, NMB, SULT1C2, RSPH4A, KLK1, DGKI, TMEM106A, GPR141, KCNA5, HES4, WDR87, MAN1A1, ABCA6, ANKRD29, CASP10, UNC5B, TMEM171, CTSH, NCR3, SLC1A1, FBXO41, BBS5, MAT1A, CPA6, PCDHGB6, STX1B, ZSCAN16, TMEM213, TLL2, NME5, NSMCE1, NEFH, ZNF154, FAM124B, MMP9, SLC2A6, RAB38, CDCA7L, PATZ1, GRPR, RNF39, CYP2S1, TCF21, CH25H, SERTM2, ANKK1, OR4K13, BST2, PIGZ, CDCP2, CD248, OR5F1, OGFRL1, SNX32, WTIP, CCDC116, GPRC6A, FAM163B, PHYHIP, CRIM1, FAM171A1, OR7G1, TMEM220, HLA-DMA, NPHS2, R3HDML, KCNK3, ZNF486, EVC, LRRC19, ZNF525, VCAM1, RBPMS2, LTK, ZNF440, GLCE, GPR139, TEX14, MAPK1, AHR, F12, FASLG, ZFR2, MAGEA10, SDF2L1, PLAAT4, STRA8, ACSBG1, EFEMP1, NCMAP, ZNF506, FAM184B, CAMKV, ZNF91, KLKB1, PPP1R9B, SLC38A4, PLP2, PLPP1, RGN, PHOX2B, KCTD14, OR51B6, FGF5, SNCG, FOXL2, PRR18, PGA5, HPDL, IGSF22, CLIC6, LEMD1, H3-4, ZSCAN1, SLC10A2, BMP8B, BTBD6, ZDHHC2, FSTL5, ZFP57, SIX6, FBXO47, ARHGAP26, CHRNB2, TBXA2R, SLC36A2, RNF151, SERPINA11, HTR2C, CCND1, HRC, DEF6, APOBR, MYH8, SPMAP2L, CLRN2, OR4D6, NLRP14, CLCN4, SYT10, EMP3, SVOP, MAB21L3, DISP1, LYVE1, OR6C3, TMOD2, UNC5C, MSGN1, ARSI, C22orf42, HBA2, PLA2G4A, RNF157, THAP10, KCNA7, FABP5, CCDC198, RGL3, LIX1L, VGLL2, IGLON5, MRGBP, LHFPL3, CLIC2, STAR, EOMES, TAS2R7, ZNF595, METRN, PELO, UBL3, OSR2, C9, LRRC31, TUBB2B, GBP6, GPR143, IAH1, SEZ6L2, SV2C, GABRA3, FAAH2, E2F2, TAS2R8, PAX3, PODXL2, CDH10, ATG9B, FAM161A, TACR1, TRPC6, ACAP1, CCDC170, GNA14, CA2, CNIH3, PROK2, PCDH8, UPK3B, RIMBP3, FGF3, BCL2L15, TEX26, TSPAN19, RILPL2, DGKQ, STPG2, CELA1, KLHL22, SLC5A7, BEST2, PP2D1, VSIR, PLEKHG7, TRANK1, SYCN, H2AC14, GYS2, KCNK12, CHRFAM7A, JHY, OLFM4, PNMA8B, GDAP1, MYEOV, CSDC2, HDGFL3, ABRACL, RWDD2B, RBBP8NL, GSPT2, DCP1B, EHD3, ENO4, MAB21L2, ADH6, HPSE2, VAMP5, NOX3, FAM151B, FAM90A1, LIX1, MICU3, MYOM2, ACP6, ATP13A5, C16orf78, ZNF606, SCGB1A1, SPHKAP, STING1, KEL, PDCL2, ZNF75D, ZNF814, GLYATL3, N4BP2L1, TGFBR2, MTNR1A, SOBP, KLF9, SLFN5, SLC2A7, GAS1, SDSL, HIVEP2, AGR2, IGLL1, LRRC52, JAM3, TSPEAR, TMEM52B, XK, SLC9A2, AARD, C1orf105, DEFB132, CHCHD2, FGF4, FBRSL1, EFNA3, TM4SF20, RHD, GALP, FAM177B, SPIB, CPSF4L, FBXO43, ZNF572, DDN, GPR4, RAPGEF2, SOHLH2, EIF5A2, HAND1, C6orf132, PLA2G3, STK32A, CRTC3, OR10K2, TMEM42, FBXO4, ZNF724, TP53TG3B, SERPINA12, CKLF, LHX5, SEMA3A, GP6, SPMIP8, TBPL2, ITGB3, CLVS1, TMEM253, PALM3, GPR25, ZNF726, CSRP2, APLNR, GKN2, FCGR2C, PDE8B, S100A5, EID3, CARD6, SPATA21, CALCA, TERF1, HSF2, CPE, CD52, IGLL5, CHIC1, CPT1A, GAPDHS, NCR3LG1, DACT2, LAPTM5, LAMA2, ELOVL3, LRCH2, LOXL1, RBP5, MSX1, SHISA3, SDR16C5, ZNF132, TECTA, ZSWIM2, SLC25A18, LY6G6F, ULK2, KAT2B, DBX2, FXYD6-FXYD2, GABRG1, TIPE3, RNF113B, HOXC5, SEPTIN1, IGFBP1, PROP1, TSGA10IP, FHDC1, METTL21C, BTG2, C7orf33, OR4K17, OSR1, KISS1, MMP14, MAPKAPK2, TCF24, SMYD2, OTP, GBP3, MAFA, RUNDC3A, SCN2B, RBM20, SLC22A15, FOSL1, VWF, TRHDE, KRTAP3-1, BMP3, BTC, KCNK7, CTSK, PGBD5, CA14, TOX, HAPLN3, POU4F1, SPON1, GAGE8, PEX39, IER5, SIPA1L3, ELOA2, TFPI2, MAP6D1, SYNJ2BP-COX16, PTGS2, NUDT19, MASP1, LDOC1, TAAR6, SYCE2, PERP, ARMC9, CYP2C18, REC8, FOXB2, TRIM39-RPP21, LDHD, TULP2, YAF2, LIF, HCK, APCDD1, ANGPTL2, CRPPA, MARVELD3, B3GAT2, LYPD4, CMYA5, TRPV2, CD74, IAPP, PDE3B, CACNG3, NACC2, STK39, CHAC1, CFAP95, MPZL3, AFAP1, OR4E2, OTOR, AXL, RAC2, NNAT, OPTC, NPTXR, CLTRN, SYT13, SUSD1, SCNN1G, TFF3, USH1G, SIAH2, ACP3, PLAC9, IQCJ-SCHIP1, CKMT2, RSPH9, C2orf80, KLHL15, OR10AD1, KCNN4, STXBP5L, GLIPR1L1, SMLR1, CBX4, CLDN9, MAST3, CYP3A43, GK3, SLC16A4, AKR1E2, CD109, TUFT1, SSBP4, IFT27, GADD45G, ADH1B, MALT1, HTR2A, MAF, FLNC, OR4N5, NANOS3, OR4F21, CFAP299, CALCRL, CRYAB, ZFPM1, PDK3, VEGFD, AMIGO3, NAALAD2, NPNT, BHLHE40, ITGA8, CHPT1, DNAJC15, FBXO40, SLC27A3, CRX, COL5A1, CFC1B, OR5V1, AGRP, GAGE2A, TRIM9, MOG, KCNH6, UBASH3A, ASB4, GEM, SLC35F1, ZDHHC15, FSHR, SSH3, FCGR2B, C2CD2L, GPHB5, UBE2D4, ANO7, TNFRSF6B, SWAP70, MYL9, PDE6A, BMAL2, BCHE, MFAP4, PTX3, LRMDA, CGA, IFI27L2, GPR37L1, XPA, ZNF736, NOG, ANP32B, PSAT1, PRSS21, LRRC63, ARHGEF40
Column: 13072_2018_243_MOESM2_ESM.xlsx-Promoter_modeling_vs_RNA-seq-Promoter_modeling_specific_genes
Caption: By calling promoter scores that were enriched more than twofold in either H1 or K56**2**  Additional file 2. Supplementary table

Genes (666): BMI1, NALF2, GRIN2B, MFSD6L, CKAP4, PLEKHG4B, EPHX4, PODXL, BMP7, COL4A1, PLPPR5, SLC6A15, SP5, XKR7, KLHDC1, TNFRSF1B, H4C13, ACOT1, SOX18, HS3ST4, CD3D, CTSS, GADL1, PDGFD, PCDHB9, TCL1B, F2RL3, SLAMF6, NODAL, ABCA8, CDO1, OR2AT4, PASD1, PTPN5, VIP, LYL1, MPV17L, CHGA, ELOVL4, UCP1, SNTG2, ISM1, AP1M2, GDPD2, PNPLA5, ENPP5, S100B, RAB3C, SLC4A10, CX3CL1, C11orf21, FHIP1A, EPHA7, PRRX1, PLA2G2C, VSTM2A, EDN1, SLC6A3, LRRC1, FOXD2, IRS4, GPR151, FXYD6, HAS2, FIBIN, APOB, GABRD, RBP1, SGCB, CGNL1, PCDHA10, CER1, SPINT2, ZMAT4, TMEM151B, PLAAT5, H2BC14, DLX2, HUNK, ATOH1, NOVA1, FAM221A, TMEM63C, DUSP26, PTCHD1, SALL4, MYO1E, GRHL2, KSR2, PHOX2A, SCGB3A2, LHFPL6, RHOD, OR8G1, IRX2, KCTD8, NUAK1, VSNL1, OLFM2, MAP9, MT1H, COMMD3, FZD3, TMEM178B, HMX3, SFRP1, FLT3, KLHL14, MEGF10, APOL1, EFR3B, PCP4, GMFG, KCNG3, LHFPL4, SMOC1, H3C8, KLF1, PDGFRL, PTGIS, HS3ST2, CCL5, TMEM200C, MAL2, ZNF257, L1TD1, HOXC13, RRAGD, RASSF10, KCNB2, TWIST2, EFS, DDIT4L, ZC3HAV1L, DAW1, RYR3, SPINK1, NPY, GCNT4, TDO2, RAB17, NR2E3, XKR4, ADAMTS12, HTR1A, PITX1, JPH2, FBLN1, BCL2A1, SPTA1, MTARC1, GPC3, KCND2, KCNH7, LAMP5, LAMC1, TTC9, SSX1, REDIC1, NR0B2, HBQ1, JPH1, ABO, TGM3, OR52A5, KCNA3, SEMG1, CXCL12, ZNF853, ZNF467, ZIC3, PPP1R17, VSIG4, SGCE, PARM1, ASTL, CAMK2D, TCF7L1, CXorf65, HBB, OR51B4, WASF3, HDX, ADAMTS5, FGF10, H2AJ, HMOX1, WAS, MFSD2A, TBL1Y, PAWR, ITGA3, RBMS1, CDH3, KISS1R, GTSF1, OR51I1, HOXB7, CDC50B, ALPG, TMEM35A, CAVIN3, RBMS3, ZNF470, FRMPD4, SHISA2, RFX8, ITPKA, AREG, RNF175, AVPR1B, B3GNT7, SCNN1B, TAFA4, PEX11A, LUZP2, PFN2, SLC19A3, CDKL2, OR2B2, SLITRK1, SPI1, PPP1R1A, OLIG3, C16orf54, CBX8, DUSP21, SOX2, SEMA5A, ADCY8, NOTO, QRFPR, CLDN4, GSTM1, BHMT, ALKAL1, PODN, LEPR, HES3, COL13A1, IL1RAPL2, RIMKLA, GDF3, DSP, SLC22A2, UST, DIAPH2, SLFN14, SOX11, UBTD2, SCML1, SHC3, MTARC2, FERMT3, STC1, DEPTOR, LIN7A, SLC7A14, RIPPLY2, SLC7A3, SOX3, HOXB9, RNF125, HOXC9, GH1, TUSC1, BMP10, GATA1, EPHA2, PRF1, NKAIN3, SH2D1B, FRZB, PLEKHD1, CFD, SLC24A3, ST8SIA3, DTX1, CCDC63, RAMP1, FGF20, PADI2, OVOL2, MUC15, H3C11, FAM110C, NT5E, TRIM71, UCMA, FIGN, PAK5, PCDHA12, LSAMP, LARP6, DCAF4L2, FCGR2A, WFDC8, ZNF556, DGKK, CD69, GDF2, PCDHA11, CADM3, INA, TBC1D9, PREX2, STUM, SERP2, LAMC2, MXRA5, HBA1, PLA2G10, HGF, PCDHAC1, PRDM5, TAC1, CAVIN2, PLCL1, CDH6, GLP1R, VLDLR, FBXL8, CSF2, FAM124A, RLN3, SPATA17, NXNL2, GABRG3, TNFRSF11B, TLE1, INSYN1, GYPA, DMBX1, EIF1AY, ROR1, EDA, NEURL1B, TYROBP, MC4R, CHRNA9, SOWAHB, C12orf75, SOX9, FAM89A, ARL9, CRABP1, HOXB4, BEND5, HMGCLL1, GFI1B, NTS, YDJC, STMN2, SRY, WEE2, DPPA4, H4C16, HHEX, SRRM4, ZNF135, UGT3A2, XKR5, FSTL1, TMEM156, SNTB1, SHISA9, PSKH2, PCK1, CD8B, FABP7, OR52B6, SUSD5, EMP1, CRHBP, HBE1, CNMD, PRAG1, CAP2, POMC, DNAH11, RAB25, SCARA3, HTR1B, GAP43, CCDC172, ECRG4, CLDN1, FIGNL2, PXDN, CMTM8, RNF150, CDH1, MSI1, RPS4Y1, LRRTM4, ST6GALNAC1, BTBD17, PRSS48, PCDHA4, PRIMA1, RIT2, FBXL7, F13A1, GYPE, TSPYL6, PTGDR, PTPRZ1, CD84, LGI2, PTGIR, TMSB4Y, BMPER, MRGPRF, TSPAN2, KIF26A, SYNDIG1, LMCD1, AADACL3, S100A10, CXADR, PCDHB12, CABCOCO1, MFAP5, FST, CFH, HOXB8, ENPEP, ASPHD1, HCRT, DRC5, KHDRBS2, F2RL1, WIF1, RIPK4, PCDHB10, THBS2, C1orf115, PRICKLE2, MTX3, GUCY1A2, CRISP3, TUBAL3, CHGB, PIPOX, IGFBPL1, CD177, ALOX15B, CCDC196, CTTNBP2, CXCL5, SELENOV, MYOZ3, ITLN2, PRKD1, IFNLR1, RTP1, LAD1, PTN, HOXB5, ZNF208, GLDC, KRT7, NKX1-2, BCL11B, PTPN22, HLA-DRA, WFDC1, RAB39A, ANXA2R, NAP1L2, NSUN7, OCIAD2, SIX2, C1orf21, TRIL, ZIC1, SIAH3, SBK1, MYCBPAP, ZDHHC22, SYNDIG1L, SCAMP5, GPR135, CYTL1, TXLNB, PNPLA3, CGN, MT1G, MAGEL2, GALR1, CCDC160, HBD, OR52A1, TCIM, CXCL6, PTPRH, NAP1L3, HHIPL1, FMR1NB, KDR, MAMDC2, SPP1, TMEM61, DMRTA1, ACTA1, CACNG4, CHCT1, PCDHB14, SBK2, LZTS1, GALNT5, CEACAM18, VAT1L, GABRG2, GPR87, DKK4, DPPA2, LRFN2, GIMAP4, HAAO, EFNA5, H3C6, NKX3-2, SOWAHC, FEZF1, DRAXIN, NEBL, TIMP4, FGF19, GFRA2, PLPP3, NLRP6, RNF135, SLC22A3, LYZ, OR52D1, PECAM1, BCAM, SMIM9, GCA, HRG, ZNF773, MATN3, TNFRSF10C, WNK3, PCDHA9, CASQ1, HCN1, SLC9A7, HBG1, AKAP14, MMP16, NDNF, PRDM14, SSX3, EFNB3, JAKMIP2, UCHL1, VGLL3, CLDN19, ADAMTS15, ZBTB8B, SPINK4, SOX4, PKP1, ADM, IRX3, RIMS4, SNX7, CYYR1, CYP39A1, CCN2, ACADL, STAC, RAB15, SPATA18, FOXI3, NXPH2, ADAMTS1, H4C6, DNAI3, SLC9A9, TNFRSF14, PCDHA6, PPL, THY1, SNURF, LRRTM3, CRIPTO3, HCN4, DOK5, CYP27A1, ID4, CIMAP3, SLCO2A1, RPRM, SHISAL2B, KLRG2, ZNF90, ENPP4, CD24, TP53TG3D, AMELX, HLA-DOA, PLA2R1, PCDHGC3, PRKAA2, SIGLEC8, SACK1B, RHOJ, ST8SIA2, NEFL, MB21D2, RGMB, ZFP28, MARK1, DYNLT5, ISL2, PCDHA2, PRRG4, SERPINB3, BMP5, OVOL3, RELN, CDX4, SNAI2, MYO5C, C14orf132, SFRP2, RFTN2, RHAG, TACR3, GSC, NANOG, PRRX2, TRABD2B, ELN, COL26A1, CSAG1, EPHA1, GOLT1A, MSX2, SLC15A3, TEKT3, ABI3, RCSD1, ATP12A, GPX1, GNG11, KLK5, RND3, SRGN, HBZ, KIRREL2, TRIM54, SEPTIN3, SMPX, OLFML3, TAS2R42, MMP10, RNF144B, HOMER2, THBS4, NAPSA, TMPRSS11E, CD200
Column: 13072_2018_243_MOESM2_ESM.xlsx-Promoter_modeling_vs_RNA-seq-Overlapping_genes
Caption: By calling promoter scores that were enriched more than twofold in either H1 or K56**2**  Additional file 2. Supplementary table

Genes (587): DOC2B, PDZD9, H3C3, SPACDR, DIPK1C, CIMAP1D, XDH, MOGAT3, IGSF5, ADAMTS7, ABHD17C, CLEC4G, FAM162B, TRIM67, TSPYL5, C1orf53, TEX38, SIGLEC9, SCP2D1, KHDC1L, RHOU, MRPS24, CRYBA1, C11orf86, MOS, CDH13, PMP2, CETN1, KCNK17, CBLN4, CNTNAP5, CELA2A, LDHAL6B, IL18R1, BGLAP, CALB2, CALHM6, OR13G1, OLIG1, CD7, DPPA5, MS4A3, ERP27, KLRF1, KCNF1, NKX6-2, CSF3, PATE2, PSPN, LIM2, ZBBX, EPB41L4B, NKX2-4, HDGFL1, HP, ZNF483, SDR9C7, OR8D1, C16orf96, EPGN, CLEC19A, RBP4, VWC2, CA4, PNMA6A, VSIG2, GPR50, DLL1, KLHL33, VSIG1, DUSP28, EGR1, IRX1, UPK1A, KRTAP10-9, CRYBA2, WNT10B, PCDHA1, OR8B8, PLCXD2, OR2AE1, ANKFN1, RBP7, HIGD1C, RAMP3, CLEC18C, NBPF6, TEX13B, FAM43B, SHISA8, TFAP2E, RAX, ZMYND15, GPR17, TREM2, ANKRD2, ALAS2, C18orf32, LCN9, GAGE1, NHLRC1, BHLHE41, PDZK1IP1, GRID2IP, PATE3, S100G, PRAMEF12, CPO, S100P, CLEC4D, OR51B2, GIP, SUPT20HL2, C9orf50, CDA, LURAP1L, MSANTD1, STAP1, GJD2, SUCNR1, CSTA, RGS1, HTR6, TMIE, FMO2, ENTHD1, ADRA2A, RGS11, C1QB, PCDHA7, SPACA4, CXorf58, SLC16A8, IL7, MAL, OR1F1, LGALS9, PLAAT2, MYCBP, PMCH, GJD4, APOF, NPTX1, ASAH2, C12orf71, MYL10, TSPAN7, OR8B2, CC2D2B, MYBPC2, IGSF9B, AHSG, DRC11L, CYP2A13, CCIN, ARGFX, TLX1, HIGD2B, OR8B4, TNNC2, HAO2, PCDHB11, ANKS4B, TMEM255B, FAM167B, LGALS2, FOXG1, TMEM82, DEFB114, PLPPR4, ACTC1, SLC30A4, ZNF454, BLID, AQP5, NEUROD1, PANX3, GALNT18, TOMM20L, OR52E4, TMIGD2, RHOXF1, SERPINC1, HRH3, ADRA2B, CGB7, TTC29, MS4A2, PAGE2, PALMD, CSH2, NUTM2D, SCN3B, CYP4F22, CDYL2, KRTAP10-2, BFSP2, MORN5, IGFL3, NPPA, C4orf51, DYNAP, NEXMIF, ALDH1A3, SOX8, REP15, ZG16B, AHSP, ULBP1, AKR7A3, OR51I2, OR2A14, LIN28A, PCDHB16, SPMIP9, EPHA8, UBQLNL, PYDC2, CYS1, ORM2, IL12A, TREML1, VHLL, GBP1, KRTAP5-1, KRTAP10-10, EIF4E1B, FBLL1, FOXD4, OR8D2, EPHB3, SLC6A7, OR8A1, GSTT4, CYP4F2, NPBWR1, IRAK3, NKAPL, ZNF354C, DBH, SPATA16, TMEM179, ASXL3, APLN, KHDC3L, RIBC2, GPA33, TRH, SLC35D3, DPYSL4, GIMAP6, MCIDAS, EREG, KIF19, MC5R, ACTL8, COL5A3, CTAG2, PRSS57, NCF4, CYP1B1, GRM2, SPDYE4, RD3, OR2AG2, OMD, RNF212, DMRTB1, RSPH1, ZNF676, ADIRF, DLGAP3, SYNE3, CCDC158, ABCC8, FOXC1, AJAP1, IFI27, CORT, INHBB, TAS2R46, ACOX2, FBLN7, ARHGDIB, OVCA2, OR11H4, CYP2J2, KCNMB4, C8orf74, LRRIQ3, MALL, FOXD4L1, UTF1, H1-1, EBLN1, DOK2, TLCD4-RWDD3, EN1, STAC2, VSX2, PBOV1, BTNL9, IZUMO2, MESP1, CCDC175, PAEP, SUMO4, SYCP1, FEV, DCT, SPMIP4, STMN4, ACTG2, CYTH4, CD48, CACNG7, MYF5, C19orf18, OR10A3, PGLYRP1, CRYAA, S100A3, GOLGA6L7, OR8B12, LUZP4, SNAP25, OR2B6, DAPP1, SMCO2, DPEP3, KLF2, VSTM1, ELMOD1, BSND, WFDC13, TNFRSF10D, BMP2, C11orf16, FAM181B, CXCL1, C8orf48, CEACAM16, POU5F1B, TMEM59L, KCNJ3, NRSN1, C1QL2, TMEM132C, GLIPR1L2, NYX, GNLY, MCOLN2, PCDHB3, PROZ, PLEK, STMND1, CDK5R2, GPR150, VMO1, XKRX, SRPX, ESYT3, TLR8, NOVA2, CALCB, FOXJ1, KIAA1549L, OR51S1, GLRA1, CTAGE15, PCDHB13, SKOR1, EDN3, RBMXL2, ZNF157, TMEM8B, SKOR2, IGFL4, SIT1, OR51G1, POLR2J2, WFDC10B, DKK1, PAGE1, XAGE5, VSTM2L, FAM81A, CHADL, RNF148, CRYBB3, GRK1, ANKRD63, OR51V1, ADAMTS2, CHST13, PRSS22, HSPB3, SULT1C4, CLEC4E, H1-0, FAM229A, SSX5, ZNF560, USP17L2, ELANE, PNLIPRP2, GIMAP2, NUDT11, ALPP, SEC14L5, OR2A2, ZAR1L, SPDYE6, ZNF471, INSM1, PTGER2, SLC6A19, DIO3, ZAR1, C4orf36, VEGFC, OR2T8, TBC1D8B, SOFU1, SLC9B1, PCDHB4, TUBA3E, TMEM31, ACOT4, NPPB, GH2, OR2T33, GABRP, NGB, GLOD5, OR56A3, DRD5, DNAI1, CLPSL1, SLC5A4, H4C7, MILR1, TLR7, OR1M1, TBC1D21, MUSK, HS6ST3, THEM5, ANKRD53, CYP4Z1, MAN1C1, GALNT16, TBC1D10C, SPATA31C2, DCLK3, LRTM1, OR52N2, CT47B1, CELA2B, DDX25, POU3F3, FMO3, RXFP1, LY6K, TNMD, CATSPERZ, RBP2, MS4A4A, POU3F4, EFCC1, NEUROG1, MORC1, MYBPHL, PCDHB6, COL1A1, FOXR2, RDH14, SLC32A1, GUCA1A, GPR26, NPTX2, ANGPTL7, ATXN3L, CES1, PTH2, YIPF7, ITGA1, OR51B5, MAP1LC3C, ZNF704, ITPKB, CYP26C1, ADRB3, IBSP, BTLA, ADRA1D, GPR37, INSL3, CYP2F1, SRSF12, LGALS14, GDF10, RNF103-CHMP3, OR2W3, CLMB, ARMS2, REN, RFPL4A, PPP1R42, GRIK3, OR1C1, GZMM, PRDM16, SLC25A47, BAGE, GPR27, TIGIT, FGF16, TACSTD2, PRSS38, RXFP3, IFI44, GALR3, CCL24, C1QTNF2, UBE2NL, PCDHB15, FRRS1L, KCNJ9, OR8B3, RPRML, SHE, CEBPD, OR51Q1, PDIA2, TUBB8, SHISAL2A, ST8SIA1, OR4D1, RARRES2, HMSD, RASEF, F2, TUBA3C, CARD18, GFPT2, NCCRP1, IDO1, PRM1, ANKRD1, LMX1B, GPRC5A, NLRP1, PITX3, BGN, IL7R, HLA-DRB1, CLEC2B, SFTPD, C1QTNF12, TMEM191B, PCDHA3, CAV3, NPPC, BATF, PRPS1L1, P2RY13, COLEC10, ABHD12B, CDC20B, PCDHA13, EBI3, ARMC12, OR13D1, KRTAP13-4, AKR1C4, KRT12, VWC2L, SH3RF3, HTRA1, LRRC55, GPX7, CD27, APOL4, NANOGNB, OR2A4, IGFBP5
Column: 13072_2018_243_MOESM2_ESM.xlsx-Promoter_modeling_vs_RNA-seq-RNA-seq_specific_genes
Caption: By calling promoter scores that were enriched more than twofold in either H1 or K56**2**  Additional file 2. Supplementary table

Genes (1056): SDSL, RDH12, GMPR, EPOP, MAP3K5, GFI1B, SERPINE1, TMBIM1, MAGEA1, CCDC57, MFSD2B, LEPR, WDR81, OR4K13, TRPV2, ART4, IKZF1, SMAP2, RNH1, RALGDS, LDLRAD3, CPLX1, ZFPM2, SLC23A1, SMG6, LYZL6, CSAD, SLC26A1, RAB11FIP3, SPDYC, ENKUR, FAM178B, CD69, CRISP1, EXOC3L4, CCL5, ST8SIA6, ADCK1, ZNF728, NT5C3A, DGCR8, THAP9, CFLAR, UBXN10, MAGEA2, CHD3, TADA3, KRT10, FOSL1, PPARA, TLR5, ZDHHC5, ADAMTSL5, CREB3L2, BMI1, SGK2, TGFBR3, OR4N5, NHLRC4, TANGO2, TNFRSF1B, STAP1, CMIP, KLF9, CT55, ACTR3C, ZNF257, STRA8, NOSTRIN, WDR55, NAPSA, ASIC4, ZNF736, OR52D1, SCRT1, MBNL1, LIPC, OR52A1, KCNH5, ADSS1, KLHDC1, MAGEA12, IL2RG, CALD1, CMPK2, PTAFR, HOXB9, OR11G2, IL33R, RAI1, MSX1, GLB1L, TAL1, TNFSF9, OSBP2, UBA7, GIPR, GMFG, SLC27A2, DOCK8, FLNC, UNC45A, GYPA, TICAM1, ACSM3, F2RL3, ABCC4, CHRM4, FLRT1, BCR, MITF, IMPDH1, CPSF1, F12, SYT10, ERAP2, SACK1A, HEPACAM2, ADPRHL1, HBB, CYP3A43, PDE4A, UBXN6, TRMT44, SORT1, CARD6, EGLN1, MED15, NBEAL2, HBA1, CPEB1, WNK4, STAR, IPO11, GAGE8, TP53TG3B, ZNF440, HMX3, FKBP9, PTGDR2, AMPD3, FAM184A, RDH10, CFAP68, MXRA8, ATG9B, CSAG2, C14orf119, ULBP2, SIGLEC6, DDB1, ZC3H12A, PP2D1, SOHLH2, ZNF800, SGMS1, CD80, PHLDB1, SOX6, PLIN5, ADCK5, SLC30A10, CXCL2, SCGB1A1, UBR4, TSPYL6, DNM2, PTPN18, SLAMF6, DDHD2, YAF2, ATOSB, FMNL1, SLCO2B1, LAPTM5, RBBP6, KRT3, PLXNA2, MLH1, CCDC116, CPQ, GAGE12F, RUNX1, RGS10, NUTM2A, TEX19, SPIDR, BRPF3, PKN1, LRRC61, ICAM4, SSX2, LPIN1, DENND1B, APAF1, TMEM268, LTK, HELZ, NKPD1, PHC2, LIX1L, PLEKHM1, KDM6B, S100P, ZNF311, SFXN4, UVRAG, KCNA4, ACSL1, CLASP1, CCL28, GAB2, SLC35A4, ATP7B, MAD1L1, LY6G6F, SPMIP6, FCGR2C, AQP7, UTS2R, CEP97, SH3PXD2A, SAMSN1, MYO16, SHROOM1, LCP1, PLAAT4, TP53TG3D, SLC38A10, IL12RB1, FDFT1, ARPP21, C3orf18, ABCA3, OR4F16, CFI, STXBP5, FGF5, RO60, VSIR, TNRC18, STXBP2, TCAF2, FBH1, SMARCAL1, DEF6, ZNF726, MAP1A, EGFL7, TSHZ1, GOLGA2, XRRA1, SCMH1, MAGEB2, KIFAP3, ADARB1, SMARCD3, SLC26A4, PICALM, ANK3, C10orf71, PIGZ, HOXC9, ZP3, HBZ, PLEKHN1, GYPE, SIK3, DUSP21, ZDHHC18, NCR3LG1, MAGEA6, DLC1, CSF2, PPM1F, DNHD1, CPED1, ZNF280B, IDUA, GOLGA6L7, PYCR1, OR51B4, SYCN, USH1G, NKX3-2, ESS2, HBG1, PMP22, OR10AD1, UBR3, ALOX12, DUSP10, PSD4, MLANA, EHD1, YDJC, NOTCH1, LONRF3, SPI1, MAST3, EHBP1L1, OR11H6, SPATA21, GP6, KEL, CLEC16A, XYLB, ISX, MNMIP1, HBS1L, AMHR2, SMYD2, IGLL5, DDX49, FAM110A, PKP3, RFX2, NR2F2, ADCY7, CLIC2, PRR14, FAM110D, ZC3HC1, CRYL1, MAGEA10, HDAC6, CFH, IL40, OR7C1, MFSD6, BMP10, EXOC6, CSAG3, LTBP4, GAD1, VWA7, DMBX1, VILL, RNPEPL1, OR8G1, PRAME, MECOM, GAGE13, AKT2, MS4A2, TESPA1, CA1, GPR4, NMU, OR51B6, M1AP, NFATC2, COX7B2, VSIG4, FPR3, HSF4, TUBAL3, KCNA7, PCK1, PLD6, VAMP5, HOXC10, HBG2, SLC8B1, NCOA4, DEFB132, FMR1NB, CDH23, AHNAK, CBX8, GAGE1, AGRP, GON4L, HPGDS, PIGT, ZNF556, KASH5, PHF19, WIPF1, USP33, P2RX1, PIWIL4, IER5, SDF2L1, PPIP5K1, OR4F29, RAB9A, ELP3, HBE1, CASP8, XPA, PCIF1, TBC1D31, NCAM2, HBQ1, FSD1, OR52B6, LCN2, E2F2, FSD2, PRSS21, KAT2B, RBM20, ST6GAL1, RWDD2B, PTGR3, SPINK4, FOXD2, HOXB4, RHOXF2B, RAB3IL1, IBTK, MPDU1, CCDC196, VPREB1, DDN, ICAM2, FBXL13, MYO1G, HMBS, LCP2, APOL1, NFATC1, ENPP3, TRADD, ERFE, CD93, DNPH1, TLR1, RPS6KA1, SRRM5, SENP6, PODXL2, FEZ1, ROR2, KCNE3, BBS5, ISL2, MEIOB, GPR32, MRGBP, RHOBTB3, HES4, KCNMB3, RASSF1, TP53TG3, OR4F5, CMTM1, ARHGAP9, IQSEC3, PRKACA, SEC24D, LPAR5, MICAL2, GNG8, TBC1D24, VAMP7, FAM90A1, SAMD4A, IL1R1, HHEX, XK, F8, ABCA10, MTERF2, E2F6, ACTL8, GUK1, ITFG1, OR52A5, MAGEA9B, RASIP1, FCGR2B, ECM2, FCHO1, ZNF441, ELOVL3, BTK, TFIP11, PFKFB1, KCNK7, MIDEAS, STX3, TRIM39-RPP21, FSTL3, HOXB7, SLC35A3, FOLR2, HOXB3, LIM2, HOXB8, SMIM9, UBASH3A, ZYG11A, ACKR1, TAOK3, TBX1, WAS, PLAGL1, SHKBP1, RAP1GAP, ARRDC2, ABO, SOAT1, NFIC, ZNF518B, PRF1, SSX1, MAP1LC3B2, MAFA, MLLT6, HOMEZ, APLNR, DUSP9, USP3, GTSF1, NEFH, PCDHGA7, MAPKAPK2, MSH4, LETM1, CDK11B, CARD9, OR2AT4, ICAM1, MPP1, ZNF562, GDA, CTDSP1, BTN3A2, HEMGN, MGAT3, HYDIN, TSKS, LEF1, LTB4R, SPTA1, CUX1, MRPS27, IFT122, CA8, PI16, CFD, ERICH4, TRIM7, CDC14A, CIDEC, MRTFA, NKG7, SLC16A3, FAM124B, SV2A, CKLF, SIGLEC8, MROH8, TRAF2, INSRR, PRKAR1B, BATF2, EIF4E, PPP1R14A, PALM3, AMELX, CRPPA, IL9R, CASP10, TRIM63, NNMT, SEPTIN1, KMT2A, ARHGAP6, ACY3, CYP4F12, ARID1A, RELN, KAZALD1, OAF, ITGA2B, ST7, C14orf93, NABP1, C5AR2, SCIN, NKRF, KRABD3, FERMT3, UROS, MAP4, PNPO, TK2, PLCL1, PRSS16, ABCA7, MME, SYCE2, SLC40A1, MAP3K13, WNT5B, HCRT, USP50, RNF157, CCND3, ATP1A1, LUC7L, BAIAP2, GHITM, COLEC11, PTPRH, ARHGAP42, ITGA7, CBFA2T3, GPR55, MYRF, TRIM38, GATA2, OR2B2, NACC2, APOBR, SPMIP8, RGS14, KLF1, ITPRID2, QTGAL, APOM, GBP2, FBRS, CERCAM, PLEC, CFAP161, ADD3, C3, GLUD2, ST6GALNAC1, HIC2, ALDH1A2, AKAP19, OR4K5, RCSD1, TMEM150B, GAGE2D, KSR1, SELPLG, TCIRG1, TPTE, STIM1, SMAD3, C2CD3, NOTUM, NUDT19, TMEM91, TGM2, TYROBP, HAMP, GJA9, SSMEM1, ABCA8, TMEM63B, MYO18B, ZNF343, SMIM15, FCRLB, AKR1E2, ZNF778, PCGF5, SLFN14, FADS1, IPCEF1, SLC39A4, FASLG, KCNQ5, ECM1, FPR1, SLC68A1, NANOS3, BCL3, POU4F1, ENTPD5, ATG5, HEXD, ELAPOR1, RILPL2, VPS37B, NRROS, SNRNP35, LGALS1, ITGB3, ZSCAN31, BCOR, FBXO4, NFIX, ZBTB48, THUMPD1, HSF2, EVI2B, ANP32B, TLCD4, PDE8A, FBL, C3AR1, TULP2, GIMAP5, ADAMTS14, CAPN2, ANAPC16, ANK1, CTSH, MTFR1L, COL6A5, KDELR3, CAPN12, UBE2L3, NRL, KRT2, RNF151, CDKAL1, ACTL10, MYEOV, TTC3, ZBTB7A, FCRLA, ITGB7, FAM89A, ANKRD55, NDUFV1, CELA1, AFP, IGF2BP3, PITPNM2, THPO, OR4K14, PHTF2, CCDC159, OR7G1, ZNF595, DLX1, TNRC6C, ANXA2R, RIMBP3, CBX4, NCR3, HRC, SH2D1B, CRTC3, EIF5A2, PSTPIP2, ARHGAP22, PTGER3, PTK2, DEFB116, POPDC3, MIEF1, PTH2R, TRIM58, EPS15L1, MEIS1, HK1, FOLR3, SPMAP2L, IKBKG, EFNA3, NR1I2, MAN1A1, OR4K17, BAHCC1, KIF3A, PIGC, PPIL2, FXYD5, MCAM, CADM2, FBRSL1, AQP10, ZCCHC24, PECAM1, C20orf203, CRACR2B, GAGE2A, NOS3, TMEM185B, GYPB, OPLAH, SPTBN2, C2CD2L, FASTKD4, SSX4B, MEIS2, KCNH2, RNF207, CD84, WDR45, GRAP2, LMO2, GALNT5, MTHFR, OR51I1, IKZF4, BNIP3L, DENND2D, DHRS9, GAGE12D, STAU2, OSR2, GDF2, CCDC85B, SYNPO2L, GABRE, ERMAP, LZTR1, PAGE1, RBP5, H3-4, JKAMP, CTSS, RFPL4B, UIMC1, MPIG6B, LYSMD2, SPAG6, HOXB5, PLP2, CCNL2, TRIM56, DPEP2, METRN, TRMO, FAM174B, ATP2B4, GDPGP1, TXNDC9, C1orf226, NT5DC4, CR1L, PRTN3, MAGEB1, BTNL8, NPL, OR51T1, VAV1, KLHL22, STK17B, ERAL1, ICAM5, TMEM273, TMC8, GHRL, KISS1R, AGPAT3, KCNJ16, HABP2, RNF43, CFAP299, FOLR1, HEPH, TMEM156, PDCL2, ZNF169, UNC13D, EVL, RASSF5, C1orf167, NR0B2, DNAH8, KCNN4, GYPC, ANGPT1, TBP, PTPN7, KLF17, FBXL14, RLN3, CEACAM18, KLHL15, SAMD9, C1QL4, AIM2, VCL, MS4A13, FNBP1, ADTRP, STAG3, DNAJB2, C1orf116, GATA1, SIGLEC12, OR4F17, CDKN2C, CCDC125, ITPKA, BMP8B, PDE6A, DGKQ, OR4F21, NADK, MED12, MIGA2, SIAH2, TENT5D, ZAP70, LTBP3, ANKS1A, ASRGL1, TUBB1, S100A5, SCAF11, NPTXR, HSPA4L, ZFPM1, MGAT1, CRACR2A, ZMIZ2, NDST2, FYB1, PRELID2, MAGEA8, IL23R, PMPCB, RAG1, SLC9A2, HOXC6, PLD1, DIRAS3, PLSCR2, CHCHD2, LYZ, FAH, TKFC, SP140L, HBD, CD3D, SSBP4, CAVIN2, FDXR, SETD4, COMMD3, MGST2, MAPK1, RAC2, SSX3, ZNF572, S100Z, PTGIR, SOX18, HJV, VPS13B, AGO1, NLRP6, ZFYVE28, MAPK11, FCGR2A, AREG, FOXK1, VPS45, SLC25A45, REDIC1, C12orf76, MARK4, CXCL8, SLC7A8, ANTXR2, RHAG, TARP, NCKAP1L, MAGEC2, OR10D3, HOXB6, EML6, EMP3, CD58, SLFN12L, NRG4, SATB2, SLC9C2, PTK2B, GDPD5, RHD, ABCA6, BTN3A3, RSAD2, CDK6, HECW2, PDE4DIP, IFI16, IGLL1, RIMBP3C, SLC41A3, SLC10A3, GPR35, DMTN, KLK1, RSRC1, EDARADD, NPFFR2, COMT, RNASEL, PRG2, MYB, DDX53, GAGE12J, HSPB1, FAM217B, DLX2, LTBR, PLA2G2C, AKR1C3, CHPT1, PARVB, MRPL46, ZNF208, PASD1, VPS29, GTPBP2, PTPN22, NRIP3, KAZN, ZNF467, FAM78A, NBPF15, MAGEA3, LRRC63, TTC39A, DCAF4L2, CTTN, CPT1A, STING1, GPR85, TCHH, CYP3A5, BCL2L15, IL4, VPS13D, RHCE, NTRK1, MED16, CXorf65, CRISP3, MFSD1, LYL1, TMUB2, MBOAT7, BCL2A1, SUSD1, PPP1R9B, ZNF692, MAGEC1, EPB42, HBA2, MTSS1, RTL10, TFR2, ZBTB7B, PDLIM4, CEP85L, NOL3, GGCX, ZNF280A, CT45A5
Column: 13072_2018_243_MOESM2_ESM.xlsx-H1_vs_K562_cells-K562_specific_promoters
Caption: By calling promoter scores that were enriched more than twofold in either H1 or K56**2**  Additional file 2. Supplementary table

Paper: PMC6302505 (part 1 of 2)
